Gene lists read by software from the paper's tables and supplementary files (Rummagene). Names were converted to human gene symbols, whatever the organism studied; row order is not kept.

Genes (14): APAF1 BAD BAK1 BAX BBC3 BCL2 BCL2L11 BCL6 BIK BNIP3 FAS HRK MLC1 XAF1
Column: 12935_2022_Article_2695.nxml--Pro_antiapoptotic_gene
Caption: to bypass cell death allows uncontrolled proliferation in many cancers including CRC [34–37] (Table **1**)  Up/down regulation of apoptotic genes in different cancer typesFASDR4/DR5CASPASE-8/10BIMAPAF-1XAF1BCL-2BAXBAKPUMABADBcl-2L10BIKBNIP3HRKMLC1BCL-6PUMACASPASE-3Bcl-XLBcl-2

Paper: PMC9461221
